Paper: PMC6441237
Gene lists read by software from the paper's tables and supplementary files (Rummagene). Names were converted to human gene symbols, whatever the organism studied; row order is not kept.

Column: 10020_2019_80_MOESM1_ESM.docx-0-Gene_Name
Caption: isolate genomic DNA. Ground tissues were resuspended in DMEM culture medium and fixed with **1**  Table S1. Primers for ChIP-PCR of H3K23ac. (DOCX 14 kb)
Genes (7): ACTA2, CCN2, COL1A2, COL3A1, MMP2, POSTN, TIMP2
